Paper: PMC7138413
Source: Rummagene, which extracts columns of genes from supplementary tables. Genes are given as human symbols even where the study used another organism, and not in the table's order.

Column: v1.xml-Table_1-Unnamed_0
Genes (12): GSTM1, GSTA2, GSTP1, GSTA4, GSTM4, GSTK1, GSTM5, GSTM2, GSTT1, GSTO1, GSTT2, GSTA3
